Paper: PMC9878486
Source: Rummagene, which extracts columns of genes from supplementary tables. Genes are given as human symbols even where the study used another organism, and not in the table's order.

Column: 42003_2023_4485_MOESM3_ESM.xlsx-Fig_5c-Concentration_pg_ml; 42003_2023_4485_MOESM3_ESM.xlsx-Fig_S11-Concentration_pg_ml
Caption: study (and its supplementary information files) are included in this published article (Supplementary Data **1**)  Supplementary Data 1
Genes (10): IL6 IL2 IL4 IL9 IL13 IL17F IL5 IL10 IL22 IL17A

Column: 42003_2023_4485_MOESM3_ESM.xlsx-Fig_S1a-Target; 42003_2023_4485_MOESM3_ESM.xlsx-Fig_S1b-Target
Caption: study (and its supplementary information files) are included in this published article (Supplementary Data **1**)  Supplementary Data 1
Genes (6): HLA-DPB1 HLA-C HLA-B HLA-DOB HLA-DOA HLA-DMB

Column: 42003_2023_4485_MOESM3_ESM.xlsx-Fig_S3a-Unnamed_0; 42003_2023_4485_MOESM3_ESM.xlsx-Fig_S3b-Unnamed_0; 42003_2023_4485_MOESM3_ESM.xlsx-Fig_S3c-Unnamed_0; 42003_2023_4485_MOESM3_ESM.xlsx-Fig_S4d-HCT116
Caption: study (and its supplementary information files) are included in this published article (Supplementary Data **1**)  Supplementary Data 1
Genes (10): HLA-DMB HLA-B HLA-DRB1 HLA-DOB HLA-C HLA-DOA HLA-E HLA-A HLA-DPB1 HLA-DRA

Column: 42003_2023_4485_MOESM3_ESM.xlsx-Fig_S5c-BEAS2B; 42003_2023_4485_MOESM3_ESM.xlsx-Fig_S5d-NBE1; 42003_2023_4485_MOESM3_ESM.xlsx-Fig_S5e-target
Caption: study (and its supplementary information files) are included in this published article (Supplementary Data **1**)  Supplementary Data 1
Genes (6): HLA-C HLA-E HLA-DOB HLA-DPB1 HLA-DRB1 HLA-DRA
